Gene lists read by software from the paper's tables and supplementary files (Rummagene). Names were converted to human gene symbols, whatever the organism studied; row order is not kept.

Genes (47): FOS COL11A1 ITGA7 NID1 ETS1 COL4A5 COL4A4 MMP2 GJA1 CAV2 THBS1 CXCL8 LAMA3 TGFBI IGSF8 CD81 COL5A2 LAMC2 ITGA3 ITGAV DUSP1 TGM2 COL6A1 COL5A1 IGF1R COL4A3 EGR1 HIF1A FN1 ITGA5 CCL2 PLAUR TGFBR2 COL18A1 ITGA6 LAMA4 COL7A1 LAMB1 COL4A1 LAMB2 LAMC1 ITGB1 PLAU CSPG4 EPHB2 LAMB3 CASK
Column: Supp_TableS1.xlsx-NCI_pathway_-_ARPE19-Unnamed_2; Supp_TableS1.xlsx-NCI_pathway_-_ARPE19-Unnamed_3
Caption: PMEL/PMEL1745 and Müller cell markers (GFAP, GLUL, and SLC1A3),46 respectively (Supplementary Fig. S8 and **Supplementary Table S1**)  Supplemental data

Genes (76): COL18A1 CXCL8 ATF4 COL9A3 COL5A2 ETS1 PLAUR SDC1 USF2 FN1 VEGFA ITGB4 LAMA4 DMTF1 CCL2 KDR JUN LAMC1 TIMP1 EP300 TGFBI ELF1 NFATC1 BCAR1 GJA1 LAMA3 COL12A1 COL6A3 SRC SPP1 PTPN11 IGF1R PIK3C2A ITGA2 NID1 MGP ATF3 COL8A1 DUSP1 COL4A1 FGF2 LAMA5 CCL5 CDK1 TRIP6 JUNB EDIL3 ITGAV VCAM1 BAG1 COL13A1 COL1A1 COL4A5 THBS1 LAMA1 MT2A FOSL1 COL14A1 COL4A4 PIK3CA TLN1 COL11A1 COL3A1 LAMA2 HLA-A SDC4 CSPG4 IRS1 ITGA1 TNC COL5A1 TCF7L2 COL1A2 CD81 THBS2 HIF1A
Column: Supp_TableS1.xlsx-NCI_pathway_-_MIOM1-Unnamed_2; Supp_TableS1.xlsx-NCI_pathway_-_MIOM1-Unnamed_3
Caption: PMEL/PMEL1745 and Müller cell markers (GFAP, GLUL, and SLC1A3),46 respectively (Supplementary Fig. S8 and **Supplementary Table S1**)  Supplemental data

Paper: PMC9508878
